Paper: PMC6719933
Gene lists read by software from the paper's tables and supplementary files (Rummagene). Names were converted to human gene symbols, whatever the organism studied; row order is not kept.

Column: ijms-20-04005.nxml--Classification
Caption: were obtained via the TF2 DNA database [82] and are presented below and in **Table 2**  Experimentally validated transcription factors that regulate the transcription of human GRINA by the RNA polymerase II (value: 0.0001), according to the TF2DNA database [82]Basic domainMYF6ID4CREB3L1MESP1c-MYCImmunoglobulin foldHelix-turn-helix domainEHFPKNOX1Zinc-coordinating DNA-binding domainZBTB6ZBTB7CESRRGMBD2RORAEGR3HINFPKLF13
Genes (14): CREB3L1, EGR3, EHF, ESRRG, HINFP, ID4, KLF13, MBD2, MESP1, MYF6, PKNOX1, RORA, ZBTB6, ZBTB7C
